Paper: PMC8876403
Source: Rummagene, which extracts columns of genes from supplementary tables. Genes are given as human symbols even where the study used another organism, and not in the table's order.

Column: 13073_2022_1027_MOESM22_ESM.xls-Sheet1-Gene
Caption: pathogenic variants and variants of uncertain significance in this study in the Additional file **22**  Additional file 22. Pathogenic variants and variants of uncertain significance in this study
Genes (27): APC ATM BARD1 BRCA1 BRCA2 BRIP1 CDH1 CDK4 CHEK2 EPCAM FH GNAS MLH1 MSH6 MUTYH NBN PALB2 PALLD PMS2 PTEN RAD51C RAD51D RECQL RET SDHA SMARCA4 TP53

Column: 13073_2022_1027_MOESM3_ESM.xls-Sheet1-Table_S1_Summary_of_Pathogenic_Variants_and_Variants_of_Uncertain_Significance
Caption: In total, **3**  Additional file 3: Table S1. Summary of Pathogenic Variants and Variants of Uncertain Significance
Genes (48): APC ATM BARD1 BRAF BRCA1 BRCA2 BRIP1 CDH1 CDK4 CDKN2A CHEK2 FH FLCN GNAS HOXB13 KIT MAX MEN1 MET MLH1 MSH2 MSH6 MUTYH NBN PALB2 PALLD PDGFA PMS2 PRKAR1A PTCH1 PTEN RAD51D RB1 RECQL RET SDHA SDHAF2 SDHB SDHC SDHD SMAD4 SMARCA4 SMARCB1 TP53 TSC1 TSC2 VHL WRN
